Source: Rummagene, which extracts columns of genes from supplementary tables. Genes are given as human symbols even where the study used another organism, and not in the table's order.

Genes (6): IL27, CCR7, OVOL1, SDC1, NDUFAF6, IGFBP6
Column: 12920_2023_Article_1726.nxml--Gene
Caption: we screened out 257 differentially expressed Kla-specific genes (DEKlaGs) with the cut-off criteria |log2FC| >=**1**  Prognostic Kla-specific genes in BRCACCR7IGFBP6IL27NDUFAF6OVOL1SDC1

Paper: PMC10636881
